Gene lists read by software from the paper's tables and supplementary files (Rummagene). Names were converted to human gene symbols, whatever the organism studied; row order is not kept.

Genes (20): SDK1, CEP57L1, HDLBP, MDH2, KCNMB1, GALNT9, SMOC2, ATG2A, C1D, VAV1, S1PR3, SMG6, XPNPEP3, CDYL, BUB1B, GTPBP3, DSCAML1, GFRA1, SPATA4, C10orf90
Column: 13148_2023_Article_1461.nxml--UCSC_Gene_Name
Caption: Regional differences in **5**  Top regional 5-hmC differences related to PFDA exposureTRABD2BENSG00000271860.9CLSTN1FAM13ACAMTA1LNC-LBCSENSG00000287117.1CYP3A5STX1AKCNB2ENSG00000233290.4CNOT10FOXK1

Genes (9): STX1A, CYP3A5, CLSTN1, KCNB2, TRABD2B, FOXK1, CNOT10, FAM13A, CAMTA1
Column: 13148_2023_Article_1461.nxml--Gene_name
Caption: Regional differences in **5**  Top regional 5-hmC differences related to PFDA exposureTRABD2BENSG00000271860.9CLSTN1FAM13ACAMTA1LNC-LBCSENSG00000287117.1CYP3A5STX1AKCNB2ENSG00000233290.4CNOT10FOXK1

Genes (62): C4BPA, C2orf78, NQO2, SBNO1, ABHD16A, CCDC57, OSBPL9, SLC25A42, ZFP64, GNG7, BLOC1S6, FSTL4, C10orf90, HEATR1, DTYMK, PEX11G, RBMS1, ZSCAN22, GPR137B, CDH3, IGF2BP3, SPTB, CEP192, NECTIN2, RORA, PEBP4, RINT1, C1QTNF1, SCN2B, COMMD6, VXN, KCNAB1, TOM1L1, LPCAT1, MAP2K6, SPATS2L, DHX15, PRODH, IQCE, MYRIP, PODXL2, AACS, ZNRF3, TMSB10, GCLC, KCNMB1, ZNF775, NXN, CFLAR, GMIP, HECW1, OR2L8, ELF2, SORCS2, AK4, SFSWAP, TRMT9B, PRPF18, CUX1, BANP, RAP1GAP2, SLC23A3
Column: 13148_2023_1461_MOESM1_ESM.docx-2-UCSC_Gene_Name
Caption: in the study and had data collected at the time of birth. Among these, **1**  Additional file 1. Supplemental Tables and Figures

Genes (59): XKR4, GINS2, TMEM108, SPATA4, ZNF765, CYP2U1, OSBPL9, HDLBP, TMSB10, OR2L8, GTPBP3, ABHD16A, PDCD1, BICDL2, PRODH, TMEM151A, SMOC2, SPACA6, SNX29, ANKS1B, PLEKHA1, PRKACB, VTI1A, GCLC, DTYMK, S1PR3, ZNF598, CIT, PANX2, ZNF837, KIAA0753, ZNF775, WNK1, SLC43A2, MSI1, CYRIB, CDH5, FEZ2, NXN, GIPC2, ELF2, LIN28A, BANP, RNF187, GPR137B, NECTIN2, CSPP1, KIAA1549, SLC25A42, CFAP46, NEDD4L, ZSCAN22, COMMD6, GMDS, LRBA, COASY, C1QTNF1, RB1CC1, MAP1B
Column: 13148_2023_1461_MOESM1_ESM.docx-3-UCSC_Gene_Name
Caption: in the study and had data collected at the time of birth. Among these, **1**  Additional file 1. Supplemental Tables and Figures

Genes (274): RNF149, TOMM34, CYB5R3, AQP11, RBM25, RNF13, SLC40A1, PTPRN2, ZNF688, MRPS5, BRSK2, STK17A, KDM3A, PTCH1, NCKIPSD, IARS1, WSCD2, RSAD1, NFATC3, ASPM, KRAS, POGLUT1, FZR1, TCEA2, RIF1, ARMC5, MRPS24, ZNF441, NADSYN1, DKK4, PRKAR1A, ARFGAP1, ABHD2, TFAM, UST, PEMT, ESS2, DHRS13, DIP2C, CTDSP1, GABRB2, PRC1, TOLLIP, APEH, CEP83, GPX4, LRP12, EXOC4, RPL22, MRTO4, KCNK9, ATG4C, UVSSA, PCYOX1, VIM, SLC43A2, KIF21A, ANKRD42, FDX1, PRRG4, MME, HOXC8, ADAMTS2, ANO3, RNGTT, GALNT16, TROAP, LIX1L, EIF2B4, FAM151B, SLAIN1, HIF1A, KCND3, STK4, PPP4R2, USP13, EPN2, KIF26A, USP19, ZFP41, TOP6BL, COL11A2, PSMD8, GANAB, DYNLRB2, TNK2, CACNA1C, EBF1, PARK7, MATK, CATSPERZ, PTGIS, LGALS1, TRPC1, RADIL, LRRC4C, PANX3, DCTN4, MRPS17, IGFN1, VPS33B, ANKRD11, VPS26A, N4BP2L1, WDR37, WDR54, AGAP1, MORN1, RARA, APC, COX5A, MAP2K1, KCTD1, DERL2, ZNF292, CAPNS1, NTSR1, TOM1, USP2, ATG2A, NEIL3, EHMT2, SH3PXD2B, PPP1R13L, MARS2, CST3, ELSPBP1, LYG1, PEX14, RBPJ, PTPRU, MYT1L, FAM174B, ATP5PF, ACADM, SRRM3, MAP3K14, GRB2, KRT18, APLP1, RPS15, SAFB2, RPL9, SELENOO, NPRL3, ETV5, ZNF274, PDK1, TMED4, UHRF2, RBP1, ALG10B, NR4A2, MCF2L, VIPR1, RHBDL2, ARHGEF7, CCNH, TMEM170A, VGLL4, ARHGEF4, AS3MT, PRMT2, TTC33, GNG7, TLCD4, NR5A2, TUBB4A, TMEM260, DYNC1LI1, INO80C, DDX55, HABP2, PLPP2, CLDN1, PSPN, FN3KRP, ELOVL5, ZNF410, PTDSS2, KIF17, TEAD4, MAPK7, SLC10A2, DUOX1, BFAR, ZBED4, GSK3A, ZNF329, HTATIP2, TSPAN4, DDR1, PLEC, RGS6, TNFRSF21, RFX8, SLC30A9, TNR, CYP24A1, SLTM, NEO1, HEATR3, VEZT, GALNT18, TBC1D22A, TTL, PHF1, ATP11A, PFKFB3, TRAPPC9, EPB41L3, HBQ1, RPTOR, NUDT15, SNX11, FAR1, ZDHHC14, SERPINA5, AZIN2, PEA15, RYR1, G3BP2, HPSE2, PRRX2, NRG2, MRPL49, MAGI1, SLC6A2, DEGS2, MAPK8IP1, KRR1, STARD4, CGGBP1, C2CD5, VAPA, COPS7A, TEDC1, SACM1L, DDIT3, DPAGT1, HHIPL1, ENTREP2, GALNT3, B4GALNT1, QSOX1, GAP43, CEP57L1, AFF1, DOP1B, CYB561A3, NANP, AKAP8, SEMA3F, CCDC40, ZKSCAN4, KIF24, MBP, BDNF, DOCK8, ESCO2, MAD1L1, NDUFA3, PIGB, FUBP1, MOCS2, WBP4, MUC16, KDM4B, TBC1D20, MARK2, COMMD4, RAB11B, ZNF598, SUN1
Column: 13148_2023_1461_MOESM2_ESM.xlsx-Table_S1-Unnamed_12
Caption: PFAS identified in the present and former studies at q < 0.05 (Additional file **2**)  Additional file 2. Supplemental Excel Materials

Genes (122): KIAA1549, SPATS2L, RB1CC1, BLOC1S6, ZNRF3, NQO2, RPL31, LRBA, ZNF598, RNF5, MAP1B, ANKS1B, HDLBP, CDH3, SORCS2, HECTD1, CIT, ZSCAN22, CSPP1, IQCE, CUX1, ZFP64, NEDD4L, CDH5, WNK1, GNG7, PRKACB, MSI1, MAP2K6, FEZ2, PRPF18, PIGQ, PODXL2, AGPAT1, SNX29, OSBPL9, SLC23A3, S1PR3, AACS, AK4, ZNF837, NECTIN2, PLXND1, C2orf78, DHX15, KCNAB1, SPATA4, TOM1L1, RORA, PDCD1, GIPC2, CFLAR, SCN2B, NCSTN, C10orf90, OR1J4, COMMD6, POLR2B, GCLC, SUGCT, RNF187, TMSB10, VXN, SBNO1, PEBP4, SFSWAP, BANP, CCDC57, ZNF765, SPTB, GMIP, TRMT9B, OR2L8, RINT1, GINS2, RBMS1, TAF6L, ABHD16A, IGF2BP3, PEX11G, BICDL2, NXN, CYP2U1, GTPBP1, SMOC2, CEP192, TRIM2, KIAA0753, TMEM108, XKR4, C4BPA, ZNF775, MYRIP, LIN28A, GTPBP3, TYMP, DTYMK, PRODH, KCNMB1, LPCAT1, FSTL4, TPST1, SPACA6, TM7SF2, TMEM151A, SLC43A2, CFAP46, GPR137B, CD80, GMDS, CYRIB, COASY, PANX2, CNTNAP1, RAP1GAP2, C1QTNF1, PLEKHA1, HECW1, ELF2, HEATR1, SLC25A42, HSD3B7
Column: 13148_2023_1461_MOESM2_ESM.xlsx-Table_S2-Unnamed_11
Caption: PFAS identified in the present and former studies at q < 0.05 (Additional file **2**)  Additional file 2. Supplemental Excel Materials

Genes (2323): SLC5A11, FLII, ADRA1A, SCN9A, AATF, PTPN6, WDR76, HSP90AA1, H1-1, ARL6IP6, SMOC2, KIF16B, DLEU7, MIPOL1, SERPINE2, ALDH6A1, RGMB, S1PR3, TESMIN, DAPK2, ANO1, MTRFR, BRSK2, SLC26A4, KPNB1, RGS17, ANO2, AFG2A, ADAMTS2, HIVEP3, F2R, SLC36A1, DOCK8, RYK, PTPRF, SLC8A3, VEGFA, NHEJ1, EBF3, RERE, INPP5F, CDCP1, SMIM13, BAZ1B, FAM171A2, ZP1, DNAJC1, CIZ1, GNS, PRR23C, LYG1, CREM, WDR37, KCP, ARL13B, AGAP1, SLC41A2, ARMC10, NID1, EIF3D, FOXO3, CUL3, PROS1, AFF3, AKAP8L, FAM53B, OSBPL9, NDUFAF2, LRRC27, RAP1A, MSI2, RBPJL, DPYSL4, ACTN4, BRINP2, EDIL3, AP3B1, MAML3, C6, GOLGA1, CCDC40, CNGB1, C2CD3, PLCB1, RORA, SLC9A9, DNTTIP2, TNF, SEC14L1, ZMYM5, MGLL, PIAS4, APP, DCUN1D1, TNIP1, TP73, AMIGO2, LRRC17, IFIT3, JPH2, PNPLA7, ART3, INVS, KIF5C, GET4, CARS2, CD300A, ST13, RALGAPA2, LOXL4, CD274, SHROOM1, ERVH48-1, MMP7, OSBPL6, DVL1, DNAH11, SLC25A22, MLLT1, IGFBP5, CUL5, CRACR2A, ZMAT4, PRKAR1B, ANGEL2, SENP3, PANX2, WNK4, NCOA3, MKNK2, PCDHGA8, MYL12A, AKR7L, GFRA1, RAG2, KIF2A, NSUN3, PEX19, CD2AP, ZC2HC1C, UNC5A, FOXP1, OR13A1, ZC3H13, CCDC85A, MDGA2, RTP5, ESPN, SPATA31G1, MED13, SMCO4, NAT1, S1PR5, FXR2, KAT8, SNX29, NCOR2, COL8A1, RRH, DENND3, TBC1D8, ZNF148, CCDC171, YOD1, ENOX1, SLC45A1, SORCS3, RPIA, ZSCAN4, ZNF184, NIBAN2, B4GALT2, GDAP1L1, RPL26, CAMK1D, SLC22A3, SPECC1, SLC35D2, TMPRSS13, VMO1, RASGRF1, CORO2B, LDLRAD4, HUNK, PI4KA, SBNO1, ZC3H3, ACER3, HIKESHI, CASZ1, ALPL, PICK1, TRIM39, CHID1, SAMD3, CAPN1, SORD, ZNF609, UBAC2, CCK, CACNB2, TNFRSF11A, RPH3AL, IRF6, HTR6, DNAL4, AGMAT, NOP53, FAM107B, RUFY4, KIF25, BBS9, SLC6A5, SCOC, SLC71A1, TMEM184B, VMP1, PBRM1, LCE3A, VEZT, PUM2, SYNPO, DOK7, GPATCH1, AGFG1, VTI1B, VAPB, LDLR, AVL9, TMEM220, SIAH3, C6orf47, DNAJC9, ADGRV1, CIT, ARID4B, SNAPIN, SRBD1, KCNAB1, RPUSD4, CELF4, BPIFB4, REPS1, TBX2, SIAH2, SLC35F3, CYP2C8, LHFPL6, SLC5A2, LIPI, MAP3K7CL, NEURL4, CUX1, TRIM2, PRDM11, WDR43, MRPL22, PCDH1, MGP, PBX1, PRIMA1, SYNJ2BP-COX16, TRAPPC9, CRISP1, PPP2R2B, DENND1A, MIPEP, MAN1C1, POMC, OR6N2, TARS1, ABCA6, LOXL2, CARF, SFRP4, RHOJ, CNNM1, PRKG1, ALOX5, CPVL, CBLB, C1orf174, MAEA, BRD2, SFRP1, SEC31A, MSH3, ARID5A, PPL, SLC26A7, KLF12, SLC44A2, PON3, CRIM1, RAB14, ALOX12, RPUSD1, USF3, DNAJC5, CDC14B, MIDEAS, CACNA2D2, SLC22A9, RAI14, NIN, SMG6, NUP62, DLG2, GJA5, AGPAT1, EGR2, ZNF133, KIAA0513, WASHC2C, MELTF, PTPRE, HOXC6, BDP1, PCDH15, CREB5, MTHFD1, ARHGAP10, DKK3, TGM3, USP21, SPTBN4, KLHL6, MAP1B, PROSER2, ARHGEF10L, SLC25A31, VOPP1, EPC2, FTMT, HIC2, SCAF8, DPP4, CCL28, ADAMTS1, PLAT, SSH1, MEGF10, WDFY4, RDH13, DCAF4L1, PDE2A, DSTYK, TACC1, NRG1, TTYH2, ODF2L, TRIM27, MUSTN1, FARP2, SCMH1, POLM, GGA2, CPT1C, LRRC15, MBD5, INPP4A, PARD3B, SUGCT, SUCLG1, BICDL1, USP6NL, XPNPEP3, MYADM, TFAM, DDX10, HS3ST4, PTGDR2, PPP1R12A, PARP6, MED12L, DPF3, CDK19, HGSNAT, RPA1, EPRS1, DST, PPARGC1B, NDUFAF5, TIAM2, TRIM58, FAM168B, NSD1, HLCS, CCDC126, IFITM10, KIF24, CRY1, BTF3L4, CSTL1, PBX3, CLDN22, IL34, PCNX2, CLTA, PRAMEF2, NLRP14, INPP5A, COMMD10, PRDM2, BRD3, ITSN1, LINGO3, KCNA5, APOB, AFAP1, PEBP4, GTF3C2, SH2B3, ITPR1, RUNX1, GSG1L, DGLUCY, FGGY, PDSS2, JPH4, DUOXA1, ATAD5, MTNR1B, NKG7, PLA2R1, JCAD, ARF3, RNF175, ZNF331, PPP1R18, MYLK2, IDH3B, EYA3, RTN4IP1, PPP1R16B, TIGAR, TSPAN18, BRF1, CEP250, RAF1, BABAM2, FUS, OAZ3, GPX6, HEATR4, EXOC3L4, ASAP1, ZSCAN32, IL22RA2, RIN3, CHSY3, MAP1LC3B2, BCL2L15, TBC1D15, MRPS14, LARGE1, UST, SLC6A2, ELMO1, IFT81, YTHDF1, FCF1, DEAF1, STXBP4, HOXB2, PAX1, CLMN, ITGA6, FGD4, NALCN, SYNJ2, GANC, TRMT61A, EXOC6, SPG7, OR7A5, NET1, SFMBT2, TMEM232, GGT7, ZNF713, PLA2G4A, RWDD2B, DAGLA, CDH19, MEGF9, CPEB1, ERC1, TRIM62, ATP2B1, DLC1, PATJ, SEC22C, NOTCH3, BNIPL, CRTC1, TJP2, ESCO1, DCUN1D3, EIF2S1, GSDMA, MED13L, IARS2, EEF1AKMT1, INO80D, PDSS1, SIGIRR, TJP3, RNF169, ACYP2, PPME1, DOCK1, PRR5-ARHGAP8, RPS9, EIF3L, AKAP13, VPS13B, SREK1, KIAA1671, QTGAL, DUSP8, NHERF1, RSBN1L, CSRP1, STAG3, NSD2, STIM1, CDK6, UBTD2, SV2C, GRAP2, C18orf54, KCNK2, P2RY6, ALOX15B, GNL1, ECT2L, SNAPC2, SYNE1, EHMT1, IL36B, NEUROD2, TATDN2, COPZ1, FAM50B, SLC28A1, CACNA1C, MUC4, TPP1, CPE, LYPD6B, PDE3A, ITFG1, PTK2, SPATA4, CD82, SSTR2, ODAD1, HOXB6, PLCE1, CCM2L, MCC, ANKRD45, ARHGAP35, FRMD6, SYNE2, SYK, FBXW8, CTBP1, C21orf91, SUN2, IL27RA, MYH15, ZNF559, DLG5, GDF9, RPL17, ANKRD27, CHN2, NAV1, ZBTB46, TCF7L2, ROS1, RBFOX3, DMXL1, XKR6, FAR1, SHISAL2B, GLS, KCNMA1, SCLT1, OPRL1, TMC1, EFHC1, SH3BP5L, NAV2, LYRM9, VCPKMT, NRP2, DAND5, SIGLEC8, GABRG2, STXBP3, CPNE1, GNB1, HNRNPC, ABCB1, OR11G2, PNLIPRP2, NADK, SMIM8, MBD2, KANK4, PDE4DIP, HYAL2, RCSD1, PLCH2, LANCL2, HAPLN2, FAAP20, PLPP2, EPS8L1, MEGF11, GCC2, MBLAC2, COL22A1, PGAP3, EHMT2, CLIP4, LETM2, TOP6BL, WNT1, UBE4A, PAQR8, GAS7, C11orf42, FAM171A1, ZFAT, EGFLAM, LRRK1, RHBG, KLHL14, AP1M1, PCSK9, GDF3, TRIQK, FOXH1, TENM4, COQ6, SLC16A3, PDZD2, PFKFB3, KDM4C, GPR62, AMPD2, SATB1, SCD5, TP53I13, COL5A1, NCSTN, GNPDA1, FMNL2, KCNIP1, NRDE2, STK40, ADCY2, SGCG, ANO6, MYT1L, SLC25A13, HGD, PDCD7, KCNA3, ACKR3, SNX10, SPATA17, DCAF5, MYBPC2, ACBD3, CPLX1, ZNF248, NR2C2, TLN2, CEP290, ANGPT1, EIF6, BEND7, MCF2L2, ACTN3, PROK1, TMF1, LAMA1, CPS1, SNX31, VTI1A, PPTC7, TCF3, DERL1, HNRNPUL1, CLCN1, SCUBE3, AMFR, AKNAD1, FANCM, HABP4, MEPE, SCARB1, PLXNC1, SASH1, ADGRB3, MROH2B, UGP2, CECR2, PPP1R10, DGKD, EIF4ENIF1, WBP2NL, SYT15, YAF2, CD63, KLRC1, KCNQ1, ADAMTS14, MLH1, SAMSN1, C17orf100, TPD52L1, CTNND1, GLB1L2, PSIP1, TENM2, VSTM4, TDRD9, RGS6, SLC14A2, ACAT2, LARP4, EXO1, KLHL31, SPATA2, MPZL3, LAMA3, CRKL, LMO7, BRD4, C1QTNF2, SV2B, PRDM16, BTBD17, ZNF791, KAZN, SPAG17, ORAI3, AGTPBP1, PRR11, DIP2C, NAA40, KCNG2, PTPRU, TRPM1, KCNQ3, NEK10, MTOR, SF3A1, MORN3, SHANK1, PTPRC, TBC1D31, C1QL1, KANK3, FAM180A, ZNF699, TNIK, MZF1, ABHD2, RADIL, PLXDC2, ATOSA, CES3, SH3GLB2, GNMT, BICD2, RGS12, ZFTRAF1, SRP68, ARID1B, MAPT, VPS35L, MSR1, SOBP, SHANK2, F2RL2, SEC31B, PPIL1, CFAP74, RCVRN, TMEM240, HDAC9, KRABD1, SLC39A5, TMEM169, TAOK2, PLA2G7, UBD, TRAF1, RNF17, SEMG2, TSPAN14, GATAD1, ASPH, CREB3L2, FIRRM, CHST11, NNT, KLHL3, BRD7, ABCA3, SPATA16, RBM20, ABHD3, MTCL2, BCAM, RANBP17, SH3BP4, SUPT3H, ATP6V1H, NCR1, CYREN, SRCIN1, CTNND2, UBE2V2, HTR1E, SOAT2, RASAL2, REEP3, TSEN2, VWA5A, ENDOU, IL23R, CDHR5, PDE7B, CAV1, WBP1L, C1QTNF7, VPS18, AMZ2, TUSC3, EDEM2, SRARP, ZNF433, DDX56, HMOX1, FBXL18, ZNF706, HDAC10, ALOX15, SMG5, NLRP2, HOXA4, TP53INP1, TAP2, CTNNBIP1, XPC, UBR5, CADPS, TREM2, ZFHX3, ZNF704, KMT5C, IL10, DOCK4, SAMM50, MTHFR, SYNGR3, PRSS41, MAML2, ZNF532, ERAL1, UVRAG, PLCG1, CTIF, ZNF800, INSL5, CDH4, AK5, STK3, DHX9, ARHGDIB, SLC3A1, SLC35E4, EDN3, CD226, ITGA1, IL2RA, ESYT2, VPS52, TYW5, RERG, FEZ1, TUBD1, LATS2, DEF6, CENPF, SH3PXD2A, CPQ, PRMT8, PRPF6, NLRP12, RXRA, OPA1, TMEM245, PDE1C, SERP2, PDCD4, LRR1, ABCA12, NABP2, ERGIC1, TCAF1, SNRNP35, STPG1, FOXK1, MTCL3, GABBR1, TP53I3, PNLDC1, CTSB, PKP4, SDC4, SYNDIG1, OLR1, THSD7A, GATA4, SLC5A8, FPR1, PCED1B, LRRC3B, FGF22, PRIM2, FKBP15, STAG1, IL7, RBMS1, ELF5, FGR, NEDD9, SLC4A11, GOLM2, EPDR1, VAC14, TGFB1, PHKB, HOMER2, ARSJ, ATL3, LIMD1, MIS18A, CNST, HAVCR1, ARMC9, ARID3C, TMEM120B, ZFAND2A, CNNM4, MYO9B, ARID3A, RBM17, RNGTT, ACSM6, ZMYND10, KIF17, PDILT, CD1B, CRTC3, JARID2, NEXN, ASRGL1, DHX35, NANOS1, ADARB2, MKX, KIF13A, SPNS1, MYO10, TOPAZ1, AHDC1, CBFA2T3, MAPK8IP3, CPNE2, SLC39A13, ARHGEF11, GDI2, TSPAN5, TMEM117, WDFY3, TMEM237, PNLIPRP3, GALR1, PIGH, SLC17A6, CACUL1, HNRNPM, FIG4, EIF3A, ANO4, DNMT3A, SGCE, PLEK, MYO7A, GPA33, PLEKHG3, HDC, OR56A1, TRABD2A, LARP4B, LCP2, TRIO, PSMA1, MYO16, ACTL10, ATP11A, NUSAP1, HLA-DRA, HDAC4, ODAD4, ARHGAP33, KIRREL3, FBN2, TJP1, GIGYF2, ASAP2, PITPNA, MECOM, EXT1, TIMP2, ZNF837, LGI1, AP2A2, NRXN1, APBB3, ADAMTS9, HAL, WWP2, PEX12, SHOC1, PADI1, FAABTP, FRMD4A, DCBLD2, SNX25, LIMA1, LPCAT1, PRAME, BCKDHB, RPRD2, YIF1A, GPR21, RPS26, ZNF536, PUM1, LPCAT3, LIG1, WDR46, TUBGCP4, PLD6, ATG2A, PHYHD1, MYO1D, SDHC, ADD3, MYL4, ANKDD1B, OR56A4, BAG6, EPHA2, PHKG2, BARHL1, NEB, TMPRSS12, ICOS, ALPP, MEX3A, EMILIN3, SLC9C1, OXR1, KAT6B, SORBS1, TDRD3, NEBL, TK2, LMNA, ZZZ3, PACRG, ARID1A, OXCT1, IRS1, TYROBP, SLC41A1, ABCA1, DEPDC5, CD300C, ACOX2, PKHD1L1, RMI1, FOXL2NB, COL20A1, CORIN, STAU2, FLNB, CD68, SHC2, BIRC5, TMEM266, NLK, CISD3, MRPS9, NCKAP1L, TOR1AIP2, STX1A, PARVA, PML, FAM13A, RNF216, FXYD1, UBN2, CPOX, CCSER2, FAM167B, SLC24A3, PABPC4, CCNL2, ADGRA3, STK11, PDCD1LG2, PHF20, ALPK1, KMT5B, ZNF598, PGAM5, DOCK10, VDAC1, ADGRF5, SCAF4, HPN, C12orf76, STARD10, CLEC12A, CALCA, STARD13, PHTF2, NOTCH4, ANKRD33, CSF1R, SIRAL2, RPP21, DOCK5, PHF11, FILIP1, ZNF367, TET3, TBC1D2B, IFT52, PGAP6, ZFPM2, SLC1A3, SPTBN1, OCLN, OSBPL5, TNFRSF13C, TDRD1, CLEC2L, LTB4R2, DNAJB6, TLL1, NCOA2, PCSK1, NAGK, SHCBP1L, ATXN2, CYTH1, ROR2, PLEKHH2, ACACB, TMED3, KLHL12, INTS3, GABBR2, PFDN6, EPB41L2, LRP1, ATP1A4, ATP10A, FAM163B, ADCYAP1R1, SLC35F6, PCGF3, USP3, SDHA, DCTN2, ADHFE1, BCAS4, F3, ENTPD3, TASP1, TRRAP, ACAD10, CAMKK1, CPPED1, KHDC3L, BORCS5, ARHGEF25, GRIA1, ALKBH7, HTR2B, DAAM1, SMURF1, TAS2R38, LRBA, RASSF2, NUDC, TARDBP, SART3, SLC12A8, SNED1, S100A13, NRARP, CDPF1, DNAH14, ST18, MAPRE3, BCL2, NAA50, AKR7A3, HECTD4, SLC2A13, AHRR, DRC11, LRRC32, LRRC31, SLX4IP, SEL1L, BMAL2, KDM4B, ECSIT, GNAS, SPATS2, CUL1, RBM24, NT5DC2, RFX4, IRAK2, RTN2, GMCL1, CPT1A, AOC3, TXNDC11, IQCE, CALM3, ZSWIM1, GNA11, ITGB7, CHSY1, GLIS1, TRIM7, CDC16, GZMB, KRT15, GRIP1, GSE1, TNFAIP6, KSR2, KIF5B, LZTS1, SF3A3, DAO, ITGA9, ACMSD, SRRM4, NCMAP, ZEB1, LPIN1, LSP1, CLASP1, ARID5B, MBP, VXN, NEK3, NDEL1, CCT4, AGER, ITM2B, KCNJ16, DCP1B, RRAS2, ALS2, ZSWIM6, POR, UHRF1, ATP2B2, CHLSN, RPS6KA4, OR52E8, KRTAP25-1, CYP7B1, FNDC1, RAB8B, HLA-DOA, GLT6D1, VWA2, SLFN13, GNL2, SPOP, CTNNA3, SACS, LAMC3, CALD1, RP1L1, ABCC4, ARPC4-TTLL3, ADGRA1, HBEGF, RAD54B, EFNA5, DNAJC16, RNFT2, ARPIN, FMN1, SMAD3, METAP1D, DRC8, FOXJ2, LPP, GNB2, MS4A10, MRPS6, CA7, CLVS1, ZEB2, SLC35D4, DPP6, OR7G2, PRKCZ, XPOT, NAF1, PLEKHN1, NEK9, NPHP4, MNAT1, LRMDA, PLEKHM3, PCDHGA1, SDK1, CDYL, FAM178B, CAMK1, SLC12A5, WDR59, GDF15, MITF, TRIML2, CFAP58, PTRH2, SMARCC1, CAPN2, NDN, TSNARE1, PAPPA2, BMAL1, SORT1, ARL15, GTSF1L, ZNF789, CDK15, RAB40C, SLC39A4, WSCD2, NFE2, CUX2, CAMTA1, CPA6, UGDH, ADGRG1, AAK1, KCTD4, HRH1, IYD, SBK1, DEFB135, LRP11, RBM46, MATN2, PPM1E, GPC1, BMP6, TCF15, TBC1D1, HTN3, C1GALT1, AHCY, TULP3, ARHGAP27, OLA1, MMS19, MINK1, SPACDR, SH3BP2, ZBTB20, NTRK2, CCND3, CTSZ, HSD11B1L, HRC, UCN3, ANKRD2, CDH22, GFRA2, MAP7, TLX2, KLF14, SLFN11, JHY, PON1, CSMD1, ACOX3, EDNRB, SLC29A1, RYR1, SETD7, ZFYVE28, LARS2, SLC52A1, PRR16, PKNOX2, MIB1, LRRTM4, GCFC2, NEK6, RPS6KA2, BCAP29, ACACA, PUM3, TAL2, INPP1, TBXA2R, GLI2, AKT3, CADM1, ABHD16A, RSPO2, MPDZ, ADGRL4, SGPP1, CD48, KLHL42, SH3GL2, HTRA1, BCL11A, HOATZ, OR52B2, RPP40, MASTL, IMMP2L, VPS39, PDE4B, NR2F1, ARL6, VEGFC, SLC39A2, ICA1, CNOT1, CLSTN2, WDR7, FAM234A, SUZ12, GOLGA8B, ASL, PDYN, NXPE3, TNFRSF9, PCDHGA4, PITPNC1, GP2, CLDN16, NUP50, DYSF, CLSTN1, CCDC9B, IHH, SHBG, OVOL1, LZTS3, RGMA, SNX8, NKAIN2, SYTL3, LCE1B, CENPM, WDR33, PDE4A, PRKACA, MYO1E, CD163, EIF3M, NOL4, CA4, PPP1R7, CRABP2, CFAP96, PBK, MORC3, YAP1, RRP1B, WRAP73, RAB25, CREBBP, RHOA, IKZF1, MCFD2, ATG10, CARMIL1, ABI2, IL15, FAM110A, COL11A2, PRELID2, EDEM1, ADI1, PIBF1, SPTLC2, TRAM1, PLCZ1, ZMYND11, GRIK3, LRRC61, ATG16L2, VTA1, KRT2, FCER1A, MRS2, CCPG1, GCH1, RGPD2, SLC18B1, STX16, DMGDH, SEC63, GOLGA3, LMBR1, TRPV1, TNFRSF8, CNOT4, CORO1B, COPS9, RABGAP1, PCDHGA2, MPZL1, TMEM201, BLMH, FAM20B, MTHFSD, PTPRT, RAB29, ANKH, IQCB1, NUP210, BSCL2, OLFM2, NPSR1, NSMCE2, SOCS7, POLR2M, ORC5, COQ8A, DEFB121, MAP4, KATNAL1, KIAA1217, ADAM2, FAT4, APC2, TEPSIN, DGKG, ENDOD1, TNXB, SEMA6B, HARS2, TTLL10, CSGALNACT1, RBM47, LMX1A, XYLT1, FNDC3A, SCRN1, GRM4, GLYCTK, ZNF568, NCK2, BIRC6, GRB14, HSD17B4, SOS2, VIPR2, TECR, TRIM54, SHPRH, APC, JAKMIP3, TCN1, C8orf76, FBXO31, CLEC16A, SNX20, PRKDC, PUF60, VSNL1, MAPK9, SLC6A12, API5, FAM78A, AGBL4, NPVF, E2F3, PTPRN2, SLC8B1, HPS4, OTUD7A, SGK3, AP1S1, SHB, MIEF2, POLL, CDK20, GAN, TRMT44, ANKRD55, CCT5, GSTA3, C3orf49, ZER1, CLDN14, GUCD1, ACAP1, PHLPP1, ATP2B4, INPP5B, VIL1, TCOF1, OR10Q1, MGMT, MC3R, STXBP6, PIK3AP1, OSTM1, SBK2, TMEM181, NR4A2, NPLOC4, GAS2L3, PARP4, SIGLECL1, EIF4E2, HDLBP, APLP1, NREP, MAP3K10, PPFIA1, MBTD1, GSTP1, PTPN14, MACF1, FREM1, RFX2, EVA1A, ZBTB40, EZR, PPP2R5A, CX3CR1, RAB6B, HCRTR1, SINHCAF, SPON1, TECPR2, DNAH17, MLH3, CAST, PTP4A2, HIRA, IQGAP2, TESC, SMYD3, PRR5L, GPX2, DIRAS3, ARFRP1, FRMD3, OPRM1, GPANK1, RAB11FIP3, CYP2A13, SLC7A2, PER3, AKAP11, TMEM145, PARD3, BLOC1S5, B3GNT3, PPP4R2, DDX51, KIAA0319L, USP19, ZNF266, CALN1, RASA3, INPP5J, MAP2K1, RGS3, PSMG3, EXOC4, CMIP, SEMA3B, MAD1L1, PSME3IP1, SLCO2A1, ADGRA2, DLGAP4, SPMIP9, FSCN1, STEAP3, CMKLR1, NUP93, SPTY2D1, TMEM196, STK17A, MAP2K6, MTMR3, PSMB5, BCAS3, HPCA, HBG2, SKI, ARRB1, MOB3B, ST6GALNAC5, CPN2, IFI30, RNASEH2A, AUTS2, OSBPL3, GMDS, CCDC6, ELAVL4, SLC67A1, GJA3, TPSD1, FLT4, APBB2, ZNF232, LDLRAD2, KIFC1, SLC10A7, MSGN1, ALMS1, TATDN1, RANBP3, RPTOR, TONSL, MYO1F, PLAGL1, TXLNB, HEATR3, ZNF77, SIGLEC7, BAD, KCNN3, CTSC, FADS2, SLC27A1, OPN3, PSMA2, CXXC4, CDC123, DZIP1L, GTPBP3, KIF1B, MGAM, ZNF395, WAC, TEC, EXOC6B, BATF2, CCDC8, ATAD2B, ADO, HIVEP2, DHRS9, ZCCHC24, CAPN12, VASH1, NAALADL2, EXOC2, NRROS, MOG, ASPM, USP48, IGF2BP3, C18orf63, NSUN4, KRT7, SLC30A9, ADH4, HOPX, ANAPC5, DNAJC11, GTPBP10, WNT3, AP1G1, WNT3A, CYP2J2, RBM14-RBM4, FHOD3, SP110, TSPAN9, PDPK1, PTPRJ, OCIAD2, DEFB127, KRTAP4-11, KIAA0930, MYO7B, CBR3, STK10, TNS3, MSX1, SGK1, TRIM26, SRSF5, ZNF346, FNDC11, PLEC, CSK, PSMF1, ATXN1, SENP5, TCTN1, RUNX3, PTPRG, DIAPH3, POLR1A, CDC50B, UCKL1, APRT, MOXD1, CAPZB, POTEE, FGF1, PRR23B, PLET1, REC114, MEF2A, ADK, KIF1A, PEX10, TLE3, ANKRD44, CDKN2A, SLIT3, HIC1, DYNLRB1, CD44, MUC17, GHRL, PPP1R1C, APLP2, ADGRE3, TUB, CNTNAP4, ANP32A, CLDN8, MACROD1, TCF4, GLO1, MSRA, BANP, RHOG, SSBP4, ZNF282, VEPH1, ANKRD11, DEPTOR, TENT4B, LIMS1, SCGB3A2, RTN4RL2, HOOK3, TAP1, KLF7, CLASP2, GBA3, PCCA, ADD1, NEDD8-MDP1, TEKT3, SLC23A2, USP47, ACOT4, CPXM2, UNC5C, IL18RAP, TSLIG3A, MTA1, MYO1A, GCK, HKDC1, METRNL, GARRE1, STXBP1, ABR, ABCB5, TLE4, UTP18, ZNF169, TBCD, ZDHHC14, KLHL20, TPK1, FRS3, ZFHX4, IGFBP1, FAM20C, ZNF101, DDX46, TTC1, HHLA2, CDC42EP3, PEX11A, TMIGD3, ALX4, SUMO1, REEP5, APOLD1, BFSP2, AQR, ISYNA1, CDKN1A, SLCO3A1, GIPC2, ANK1, RAPH1, GNA12, L3MBTL4, BAHD1, SNAP25, ANKRD29, ANKRD13A, TTC33, C3orf70, MROH6, MPP2, P4HA2, PPARG, SLC11A2, OPCML, CLK1, THSD4, TRPT1, PLIN1, GATA2, C20orf204, FUT8, LRP8, MTG1, ANGPT2, REXO1, ERN1, DLX6, MYH4, FAM117B, DUOX1, ENPP6, EIF2B3, FAM120B, TUT4, HIPK2, CFAP221, AQP11, GFAP, KRT73, GADL1, CRISPLD2, FAM222A, BTBD3, TRIP4, PPP2R5C, ZNF222, DPH2, NCKAP5, ADAMTS16, CHUK, C19orf33, BCAR3, IGF2R, ASB2, GNA14, TPO, SLC44A1, ZFAND5, NEDD4L, PSMB4, FGG, DAP, TINCR, TAFA5, NELFE, TRAF3IP2, ST3GAL4, KCNJ4, TMEM52, AOAH, RASSF7, ZBTB1, TIAL1, MTHFD1L, NOL4L, NTM, ERN2, CLDN15, BDH1, SEMA4G, MAPK13, AGXT2, WDHD1, KCND3, PHRF1, PCDHB12, PLCB2, KCNK5, DHX32, SYNPO2, ITPR2, EPB41, PALM2AKAP2, ATP10D, HIP1, RRAGA, EFR3A, UBE2U, CAB39L, C6orf52, MAP3K9, SPIDR, RALY, DIS3L2, DLGAP2, CYP19A1, COMT, TPPP3, EML1, CLOCK, GIMAP4, NDFIP2, ATP2C2, ARHGAP15, ANO10, TMEM252, MCF2L, CCDC77, FMNL3, SLC17A8, ZNF267, ENAM, YBX1, ITLN1, MISP, KDM2B, LGMN, UNC13A, FIBIN, LYVE1, ELL, THUMPD3, SERINC2, SAMD11, ASCC1, SPAG1, CDC42BPB, SOX13, VAV3, TRAPPC1, PLEKHG4B, VWA5B2, ZNF160, KLC2, MMP24, CABLES1, MAST1, EIF2D, WHRN, EYA2, BNIP3L, DHX30, PXDNL, GFRA3, LRTM2, LY6E, NOSTRIN, HOXA2, ATP6V1A, C11orf65, GNAL, RBL2, PAIP1, CD6, JAM3, OLFM4, TMEM11, DYNC1I1, HFE, SMARCAL1, KRT26, ZFP1, METTL16, PPFIA4, DAXX, EXOC3, PRRT3, MATN1, FARSB, FAXC, AKT2, ALDH3A2, TMPRSS9, CCDC61, CDIN1, WDR25, SPMIP7, DNAH5, EIF2B1, ZNF227, ABCC11, EYA4, MMP21, RIPOR2, CCDC88A, BAALC, PDE7A, TFCP2, TREML4, PTRH1, INSIG2, TTC12, GAB4, LAMA2, BBS4, ARFGEF1, CDRT4, CYRIB, SH3GLB1, MYG1, TAF4, MYH9, LY75-CD302, GAB2, PLXNA4, ADNP, SLC25A21, ACCS, PDXP, WHAMM, TKFC, DPYSL5, NPY, KLF6, CEP83, PABPC1L, SMU1, EMCN, HECTD1, CHST1, TGFBR3, IFFO1, TAS2R60, C9orf57, SEMA4C, CCND1, IL1R1, CCM2, ROBO2, NINL, NRCAM, CLPTM1L, WDR90, STAB1, FOCAD, JAK1, UBB, KIF13B, SGMS1, TSPAN17, PZP, MAN2A2, DHX16, CHD6, CRADD, HSPBAP1, BUB1B, CUBN, SLC13A3, DDX60L, FCHSD2, ACTL8, PDIA5, EVI5L, ATP1B3, UBASH3B, PGAP2, PAXBP1, TNFAIP8, C10orf90, LYPD4, CPA5, GRID1, SRD5A2, GAP43, CDHR4, WDR89, TMIE, HLA-DMB, CCL14, TMEM184A, TFDP1, PIEZO1, BAIAP2, IGF1R, NR3C2, TPTE2, PTPN23, DNAJC25, RASA2, SORL1, MRC2, FOXK2, MTUS2, LIMK2, PLPPR1, PM20D1, VWA8, ATP8A2, GRINA, ARHGEF7, MYO18A, KCNU1, SNX9, TMEM91, CELF2, WNT5B, STK39, SLC1A7, SETBP1, TMEM121, BARD1, FBLN1, VPS41, RAD51D, ULK1, EHBP1, SLC25A37, KLF5, IFITM1, TIA1, PSMC6, TTBK2, RAPGEF5, EPB41L1, PDS5A, TRMT1L, KNTC1, SDR42E1, BIN3, ARHGAP22, GLIPR2, DBNDD1, ZNF20, CSMD3, UBE3D, S100A10, ANKFN1, HMBS, ANKRD10, PDZRN3, TCP11L2, WFDC1, CLHC1, DDHD2, AHCTF1, ALDH18A1, DDX17, RYR3, NEO1, KANSL3, COL23A1, TANGO6, ARHGEF28, TUBA3C, ACSF3, PUS10, SBNO2, TOX2, MEIS3, IL18R1, ZBTB12, SSR2, COLGALT2, ADCY8, LCP1, MCTP1, SIAH1, GTF2IRD1, ATR, DCP2, LRRC1, RIPOR3, TMEM82, GAA
Column: 13148_2023_1461_MOESM2_ESM.xlsx-Table_S6-Unnamed_13
Caption: PFAS identified in the present and former studies at q < 0.05 (Additional file **2**)  Additional file 2. Supplemental Excel Materials

Genes (100): SLFN13, ACTN4, PLCH2, GTF3C2, MYBPC2, SBK1, ACBD3, FAM168B, EHMT2, NRDE2, PATJ, HOXC6, TTYH2, AKR7A3, ABCA1, IFITM10, CTBP1, ITGA9, MIS18A, PTPRN2, TBC1D15, GSDMA, STARD10, RPIA, ARID1A, ALX4, DUOX1, KLHL42, NIBAN2, CRISPLD2, ERGIC1, CMKLR1, CDHR5, KAT8, MCF2L, ACOX3, MYG1, FCHSD2, MATN1, ATG2A, PROSER2, SLIT3, MAP1LC3B2, KIAA0513, GABBR2, MIEF2, EYA2, HEATR3, SLC39A5, RASA3, TPSD1, TRIM7, CLVS1, TMEM121, POLM, SDK1, BRD3, PCDHGA4, ITSN1, TRIM26, VTI1B, CALCA, AAK1, KIF16B, MAN2A2, TREM2, ERAL1, GPR21, NSUN3, HIVEP3, TP53INP1, PARP4, TFAM, DOCK8, SCOC, GLIS1, SKI, CA4, NRROS, CMIP, EVI5L, LY6E, PGAM5, ERN2, TECPR2, ITGA1, STAB1, VIL1, FKBP15, TLE3, OPRM1, SV2C, IL18RAP, ITPR2, GNMT, BAIAP2, RPS6KA2, HIPK2, PLCB1, RGS12
Column: 13148_2023_1461_MOESM2_ESM.xlsx-Table_S7-Unnamed_3
Caption: PFAS identified in the present and former studies at q < 0.05 (Additional file **2**)  Additional file 2. Supplemental Excel Materials

Paper: PMC10037903
